Paper: PMC12647364
Source: Rummagene, which extracts columns of genes from supplementary tables. Genes are given as human symbols even where the study used another organism, and not in the table's order.

Column: CTM2-15-e70509-s001.docx-2-protein_name
Genes (14): MKRN2, NEDD4, PML, PPIL2, PRPF19, RCHY1, TRIM21, TRIM25, TRIM26, TRIM33, TRIM71, UBR4, VPS41, ZFPL1
